Paper: PMC10761872
Gene lists read by software from the paper's tables and supplementary files (Rummagene). Names were converted to human gene symbols, whatever the organism studied; row order is not kept.

Column: 41467_2023_44352_MOESM4_ESM.xlsx-Data_S3_lit_search-Table_S3_Genes_from_meta-analysis_identifying_those_differentially_expressed_between_migratory_states_in_other_species_of_songbird
Caption: respectively; n = 9 birds/populations and one hybrid population (Pemberton, British Columbia; n = **1**)  Supplementary Data 1–6
Genes (339): LIMD2, SULF2, PIP4K2A, FLI1, TAF1B, NMI, CNN3, COL6A3, RNF146, SYNJ1, PXDN, ASNSD1, PTTG1IP, AK3, FGGY, LONP2, ENPP3, DSTN, PSMD14, CD59, ITM2C, PIP5K1B, FLVCR1, SAT1, ZFC3H1, SCARB2, PCID2, JCHAIN, CSNK1E, CPNE4, SRSF1, MCM2, PSMD7, ERVW-1, TMPO, CAMK1D, TAGAP, CRYL1, DNAJC28, MEF2C, HSD17B4, ELOVL1, CCND2, FYTTD1, TRIM25, PRKCE, KBTBD2, PNRC2, CERKL, ARCN1, ADSL, DCP1A, PAFAH1B1, ATP2C1, FGD3, BAZ1B, PPP2R5C, IMMT, GNG2, EHD4, HNRNPU, DNAJC5, UBAP2, SMARCE1, SEMA5A, IL21R, L3HYPDH, FSCN1, COMMD2, CHURC1, LTBP1, ASPH, MTFR1, VPS13B, SLC67A1, CDKN2C, UNC119, PITPNC1, DCX, MYH11, BRF1, C1QA, INA, RGS4, SNX16, PLP1, LMO2, TNRC6C, AGT, EPS15L1, SIRAL1, APBB2, PHKA1, MBP, TTLL4, RIOK3, PLEKHG1, BBS2, CREBRF, TLE4, PSD3, MBTD1, SLMAP, PAFAH1B2, SLC7A5, MLNR, NKTR, PLXNA2, NLRC3, SFSWAP, USP1, HIPK1, HDLBP, XRN2, TOB1, UCHL1, MAP3K7, AP2M1, BNIP3, PDE7B, WBP2, NCAPD2, LAMA2, GPR162, IFNGR2, HSPH1, HMGN3, RACGAP1, PLAG1, FNIP1, PRXL2A, HEATR5B, SULF1, PLIN2, STRBP, SLC2A6, SYT13, SPARC, KDELR3, AAMP, TEX2, PHF14, COL1A2, HNRNPR, FETUB, TTLL12, AIF1L, PLXNC1, ELOVL6, FTL, TGFBR1, STMN1, TXN2, TRIM8, TIMM9, RPL37, SLC35A5, SLC9A5, ARHGAP15, CCNB2, PRKAG2, NPAS2, NDRG4, DUSP1, NOVA1, ACLY, NT5C3A, RBFOX1, KIF2A, HECTD2, WDFY3, KCTD3, BCL11B, ARHGDIB, COL5A1, PKM, PACSIN1, TCEA1, MYCN, SEL1L, NSD2, AMPH, ADAMTS12, HSPA5, NUCLEOLIN, HNRNPH3, NEFM, ANKRD44, KDM7A, ADGRB3, MRAS, MGP, ELMOD1, ACTL6A, YWHAG, YPEL1, ZC3H7B, ACTR3, LSP1, TPX2, RSBN1, CDC45, SLC30A10, EEF1A1, ITPK1, SIRT1, PCSK2, PMM1, CDKL2, PTGS2, SPATS2L, FST, CENPC, CDK1, INPP5J, STAU2, DACT2, TSPO, SGMS1, FAM107B, PSPC1, COX19, NEK2, ANKFY1, DYNLL2, MIS12, IGFBP2, ZC3H14, RAB12, SH3BP5, URM1, IDNK, PLB1, KAT2B, RIMS2, MYH1, RBM39, PRELID3A, CMTM3, ACSL4, ARPC5, DLG2, UNC45B, PCK1, SHC3, MAPRE2, VWF, TLN2, ASB4, CTH, HNRNPA2B1, RAI14, AHI1, RFESD, TNC, EXTL2, MSH6, VCAN, TTR, KLF13, PLTP, BFAR, PLCB4, SMC2, ANKRD1, FKBP7, TXNDC12, ABLIM1, HSP90B1, LPL, TMTC2, GFOD2, SORD, FABP5, RUFY2, DNAJC12, ZNF516, LDHB, VASH1, ANXA5, TTYH3, RASGRP1, CKAP2, PSMC3, TMEM26, PDGFRB, EIF2AK4, CCDC177, YBX3, NCAM2, NFIL3, TBCA, ETFDH, ASPN, CDK17, MMP2, KDM1B, MAPK8IP1, KAT6B, PRDX1, ARL6IP1, FKBP5, PTGES3, VIM, UHRF1, PHAX, YWHAZ, F8, CNP, FES, LPCAT1, SUN1, MPEG1, ABRACL, TBC1D8, VOPP1, PLK2, XPOT, KPNA2, KMT2C, PTN, GUCY1A1, RPS15A, CHN1, LUZP2, EVL, PDCD7, HMGB3, ARMC9, GRIA3, NRXN1, ST6GALNAC2, SRD5A3, GLT8D2, CDKN2AIP, SEMA3A, THAP1, TUBB1, TTF2

Column: 41467_2023_44352_MOESM6_ESM.xlsx-Figure_5_A-Figure_5A_Heatmap_showing_genes_that_were_misexpressed_in_at_least_one_brain_region_and_migratory_state
Caption: Source data files
Genes (1624): HDHD3, SQLE, USP15, NCBP2AS2, NDUFS2, ST8SIA4, ARGLU1, SOCS6, TMTC3, CFAP73, WNT16, OLFM2, FEZ2, IRAK4, PURA, RPS29, SPATS2, YWHAB, WDR20, PPIG, IFRD2, RHOT1, JAGN1, MRGBP, PSAT1, MPC1, UBA5, TGFB2, DRAP1, YRDC, PLGRKT, NUDT4, SCRIB, TSPAN7, SLC3A2, TMED7, PPP1R21, STARD4, PDGFA, PRKAA2, PCNA, PPP2R5C, MPLKIP, RCCD1, ACTR6, UBE2N, SPAG7, MAFG, MRPL9, TTF1, HIGD2A, SLMAP, MMP16, USP25, ATP5MG, PTPN23, SLC16A9, NPM3, RGS17, UBE2D1, RNF138, ZCRB1, TCTA, GRK4, CTBP1, LRP12, TTC31, PTMA, STXBP6, MLC1, FAM204A, ATP5MK, PLPPR5, LRCH1, USP46, CD63, WSB2, CHN2, LGI1, ATG4A, CIBAR1, MTF2, LRP11, FAM120B, CPEB4, MICU3, FOXK2, MCUR1, CSRNP3, MANF, MRPL44, L1CAM, HDAC6, NR1D1, CLOCK, ZNHIT3, CAMK2N2, UNC45A, WFS1, MCRIP2, RAB4A, YWHAZ, CAVIN1, LMF2, GFM1, PIP4K2A, TOLLIP, MTDH, TEDC2, PCCB, ASZ1, ECSIT, DCUN1D1, RAB8B, NOS3, NAGK, SORBS1, CFL2, MATR3, BAG5, KANSL3, ANTKMT, ADD3, PHF21A, NSRP1, MDH2, TMEM14A, GPD1L, DTWD2, ZNF438, PLEKHM1, SUOX, TEX261, NRXN1, SLITRK6, XXYLT1, CAMKMT, KPNB1, ELOVL5, SLC25A37, NHERF1, RPL34, PDE1B, WIZ, HMGN5, TM2D2, EPB41L4B, KRIT1, PSMD13, NAP1L4, MRPS33, LGR4, VPS33B, PIP4P1, RNPEP, ALAD, ZNF513, LMBRD1, FBXW4, CHMP7, NEUROD6, SP3, ATAD2, PRR18, DOHH, TMEM184C, CDK17, SERP1, AKAIN1, SLX4IP, NUSAP1, WDR6, PNP, TRAF2, HEXIM1, RNF26, ARHGEF2, FPGS, ELP5, GDPGP1, UBALD1, MON1A, BICRAL, DYNLT3, TFDP1, TMEM128, AVPI1, ATG3, UBL4A, GNMT, STAM, ACAT2, RLF, BCL2, PHF23, TCP11L2, MYG1, TP53RK, ABHD16A, FAM20C, SHMT2, MED15, SSB, DTX3, XRN2, ARRDC3, TRPT1, PEX2, RPS27A, ATP6V0B, AP1AR, SRF, WDR17, TRIR, U2SURP, TUBB, NDUFA7, NFE2L1, ARHGAP44, CLPP, ISG20L2, RABEPK, TBCA, AP1M1, ATP5F1D, GINS4, GABRA2, BSCL2, RPL38, IGFBP7, ALG12, CENPH, RPL35A, TIMCC, S100A10, STAG1, NR2F6, MICOS13, GPR61, GATA1, DNAJC2, UBTD1, PPIB, PLA2G12A, MCL1, TMBIM4, MAP3K12, UBFD1, FRRS1L, WAC, MRPL51, ELOC, WWP2, TMEM106B, DCAF15, MRPS21, RAI14, SPHK1, EXTL2, CNRIP1, SCLY, TOMM40L, MAPK8, NSUN6, LMTK1, CTCF, TMEM223, NCOA7, GNG4, HMGB3, FERMT2, VPS4A, BAD, PRSS57, RPS6, CASTOR1, TMEM50A, RWDD3, ERLIN1, UBE2B, PRPF4, ANKMY2, NDUFV1, SNRNP40, TRIM3, SPR, RALYL, FBXO46, MYLK, ATXN3, PSME3, TIMM10B, COG7, SH2D5, GPER1, FDXR, EPHX2, RANBP3, DECR1, VAMP2, MTFR1L, RPS16, SEPTIN7, GAREM2, CNOT6, TRAPPC2, DISP3, PPP2R5E, WDR48, TMEM115, DHRS13, NAIF1, EIF1AX, UFM1, NR2F2, MTA2, CERK, MTBP, GOLT1B, IL6ST, UBE2V2, ARL14EP, ZC2HC1A, PCNP, MPV17, TNPO2, MRPL36, MAK, IFT25, XPO4, ATP2A2, MBD1, RFX3, SLC2A12, SAMTOR, UCHL3, RTF2, TENT2, TRERF1, ZNF639, RARRES2, PEX5, TPM1, SPRED2, AMT, SUSD5, METTL13, UGCG, AFTPH, SLC25A16, BET1, LPIN1, DSTN, ATP8B2, UBE2E3, EMC4, SPPL2A, RAB28, SDK2, ARHGAP23, GPAT4, ARHGAP12, NR3C2, OVCA2, EIF4E, WDR74, APBB1, FBXW9, DCUN1D3, KDM7A, ZNF770, TTC5, TMEM231, LYAR, ATP5MC2, MPZ, NTAQ1, RGS14, FAM133B, PAIP2B, RTN4RL2, MGAT5, RAP2C, RPL8, TERF2IP, RARA, ARFIP1, SMAP1, OTUD1, KDELR2, DCP1A, SLC25A46, F2R, ARID4B, EMC6, GLIS2, XIAP, ARHGEF17, KCNIP4, CCAR1, NDUFV2, RMDN2, TNFRSF1B, UBE3A, GABRG2, MAN1A2, ARPP19, ATP5F1B, RORA, ERI1, ANKRD13D, SLC30A7, PI4K2A, ITGA2B, PAN3, AMMECR1, SLC35E4, RPS20, KATNBL1, CPE, SPOCK2, NEUROD1, SLTM, ZNF593, GNS, SLC39A7, AUP1, RPS25, CRHBP, ARFGAP2, HAX1, NDUFA10, SHLD3, CCT7, MCOLN1, BRSK2, POMP, NDUFAF3, RPS13, IKBIP, CMC2, MYRIP, CALM2, GCLM, KLHDC8B, PHYH, FAM177A1, LIN7B, ADAM10, LSM8, TANGO2, ALDH16A1, MRPL10, ALKBH7, LRRC28, REEP6, TRAM1, SSTR4, ZNF507, PPP3R1, YAF2, SHISA3, RAB9A, LENG1, IMPA1, CREBZF, GDPD1, POLG2, PSIP1, POLR1C, HSBP1L1, RBM15B, FASTK, MCMDC2, PPT2, DDX56, NDUFB1, SLC25A24, NRG2, CDK5, EXPH5, BOLA3, MRPL11, XPNPEP1, CHTOP, BCL7A, STX18, KIAA0825, PEX19, KBTBD3, GGH, DHX16, ZNF830, RCE1, TMEM214, CCNL1, ZFPL1, PGLS, SGCZ, SLC39A1, HMGB1, PAK1IP1, VARS2, GADD45A, PTBP2, TSHR, IER5, SLC15A4, ISCA1, SMPDL3B, AKAP8L, VPS33A, DIO2, DNMT3A, MGAT2, ZMPSTE24, CCDC127, TMEM132A, GOLPH3L, WDR83OS, FOXQ1, APAF1, PPP1R3G, YTHDF3, CDK5R2, RPL12, RABGGTB, KDSR, FIBIN, DCPH1, EEF1AKMT3, CYRIB, CREM, RBM23, BCLAF1, DELE1, TBK1, API5, BRD1, TRAPPC6B, SAMD13, HDAC3, ABCE1, NLGN1, TMEM161B, RAD23B, TNPO3, DHPS, LAMTOR4, RPLP0, HCN3, PML, NDUFB7, ZDHHC3, PENK, APH1A, DHX33, SNX13, RPL27, WDR46, HGH1, PRIM1, TOMM7, HOOK3, MRPL34, TSLIG1, CC2D1A, SEMA6C, RPL39, SELENOH, SUB1, SDC2, BASP1, NSDHL, GABRA1, PHTF2, RUVBL2, RPL28, ZBTB7A, TMEM138, GIPC1, OSBP, CASP3, MED28, PRR16, ACP1, ADCY3, PGS1, B3GNT2, FBXL15, CDCA4, ACP2, NUBP1, SLC25A5, SP8, TMPO, RAP1B, TSPAN12, CALR, RPL17, RAB18, STARD7, AIFM1, ITGA7, GJA3, PDZD4, SOBP, IQUB, BRMS1L, MEX3C, NDUFA1, PPP3CA, FUT8, FAM89A, RAB2A, DEDD, TARBP2, UBE2L3, MFSD1, CRYM, OSTM1, PUF60, EYS, RPL23, RAB39A, ASAP2, AGFG1, CHIC2, CAPN15, NKD1, DPH1, NDUFAF8, SCYL2, CCM2, EFNA3, EPHX4, TAGLN, IFT80, SMIM18, SCAF4, SYNGAP1, POLR2H, SYCP3, GTF3C6, PAOX, YLPM1, KPTN, ITM2B, YIPF4, SLC27A4, ZBTB21, SYMPK, HMGA2, SPG11, SCYL1, RNPC3, SENP1, EMC10, SORBS3, DPY19L1, USP21, DEPDC5, SLC35E3, NRG1, ENKD1, GEMIN4, INSYN1, ATXN7L2, IPO7, SMPD1, SNX2, RPL36, KIAA1143, GLMN, TAFA5, PREB, PTGES2, SGO1, APEX1, THAP1, ADGRG6, MIDN, GYPC, MTM1, RRP8, COQ9, DNAJC25, ATP6V1B1, LAMTOR2, FER, TRAK1, GLCE, SETD4, PABIR2, MPHOSPH8, IER5L, LEMD2, CDC42EP3, HLX, CCDC91, ANKRD46, PPP4C, PIK3C2B, SDHAF2, CHCHD7, LMF1, CLNK, SPATA22, PPOX, NEK7, SMG9, NRN1L, VRK3, CTDP1, PPP1R12C, MRPL2, DPM3, RMDN3, RBMS1, ARCN1, TPP1, TCN2, MRPS28, SLC1A2, MID1IP1, SEMA3A, RTN4, PRRC1, MCRIP1, NDUFB6, CCKBR, INAFM2, EMG1, SLC5A6, TMEM127, LRRC61, FASTKD4, PCGF2, MAPK1, CCDC83, OTX1, NACAD, CTU1, INPPL1, TM9SF3, GPATCH3, HNRNPA1, SH3RF1, ZCCHC24, UXT, PSMF1, TTC39A, HNRNPA2B1, YTHDF1, TIMM8A, PCGF5, SBK1, OGG1, CPEB3, NACC1, KIFC1, THAP12, ARHGEF7, MRPL15, COPS2, ACO1, CLU, SERTAD2, EDIL3, BABAM1, CBFB, ANAPC13, EHMT2, WSCD1, PCMTD1, RNF141, ZMYND11, PAPOLA, TBC1D5, HPS6, CTU2, CCNY, ARHGEF11, GSPT1, ATP6V1B2, CLVS2, RAPGEFL1, SH2B2, MTMR7, RNF144A, SEC11C, NCAM2, UBA1, CEP44, IVD, SLC39A12, PHIP, EIF4B, TWSG1, PSMG1, FAM3C, FJX1, RRP9, PPP1CA, PPP1CB, GABPB1, TIPRL, TRIQK, TOX3, ABHD11, RNF215, RAB33B, MRPL16, HARBI1, SGPP1, ME3, TRPM6, NUDT17, NPRL2, SLC25A12, POLK, FAM110B, SIRT2, FLRT3, KLHL10, CBX3, PIK3IP1, DGUOK, FXN, CNOT4, BOLA1, NDUFS5, CRELD1, SOCS7, FBXL17, TXNDC11, TSPAN6, TPGS1, GALE, RING1, EEPD1, NAPRT, PPP2R2A, SAE1, SLC38A1, SLAIN2, RFK, TKFC, FRMD8, ZPR1, LZTS2, SNRNP27, ZNF576, SLC35A3, RELB, TXNDC9, DPY19L3, BACE1, SMIM14, YPEL1, SERINC3, RARS1, TPPP, KLHL18, ARHGDIG, ZFAND6, SAR1B, ZBTB3, JUND, IQCC, TOP1, NOP9, CDC26, TTN, KMT2E, CBLL1, NOVA1, DYNC1LI1, CIAO1, TTI2, MBOAT7, MAJIN, SOX1, BPNT2, RPL13A, APP, IGF1, MGST3, DNAJC4, DTWD1, LEF1, USF1, LCNL1, TDRKH, SMPD3, COMMD9, ZBTB14, TOMM6, CLPTM1L, FAM43B, ATP2B3, NSL1, KCNC2, MRPS6, ABCB8, ATP2B4, SPTSSA, ARMC6, PPP1R16A, CNEP1R1, ASF1A, CCNI, SGCE, SLC39A3, CREG1, DCN, CHPF2, OSBPL6, BRD3, PRKACB, EOMES, DAD1, TRMT2A, DBP, BCL10, OSTF1, DEDD2, ARID5A, UBE2J2, PDIK1L, NUDT16L1, NDUFS8, RAB24, ATXN1, ACBD4, WDSUB1, NETO2, EIF4E3, PDHX, FRMD5, RPS10, TOB1, YES1, LTA4H, LMAN2, EGLN1, VMA12, CNOT7, CAMTA2, CDC50A, RASGEF1A, ELAVL4, ZBTB12, SLC35D2, PBDC1, GIPC2, DMAC1, KANSL2, RIPPLY2, RBM33, IGSF9B, TIMM13, NUP160, FAU, ZBTB11, LIPA, FMC1, DTX4, CHST3, PRTFDC1, CYTL1, ELOB, ID1, PROX1, IFT46, OFD1, FCSK, MSANTD1, TRAPPC5, TIMM22, PLOD2, RANBP3L, BBIP1, PHF13, RAB33A, TYSND1, TATDN1, NLK, TMEM203, SPSB4, VSTM2A, SLC39A14, SCRG1, RAD23A, CAMK4, CSNK1D, NDUFA11, PRCC, CSTF2, CADM2, AP5S1, FCHO2, FAF1, PRKAR2B, SGCG, RNF149, CDK16, MRM3, NPHS1, TMEM167B, ACER3, ATG12, KCNQ2, PTPN3, CCDC90B, PRDX4, ARMC1, TPBGL, NAA16, RAB12, RPL15, CUTC, NDFIP2, SYBU, KCNK12, CBX1, PPM1B, GALK1, PIH1D1, PTP4A1, TDRD3, RHBDL1, EEF2KMT, HS2ST1, PTAR1, MRPL18, RGS7BP, PC, NIM1K, PHOSPHO1, RALA, SARS2, YPEL5, CAAP1, AHI1, MTPN, ATG101, KTI12, NEBL, RUNDC1, MZT1, RPS26, SLC25A40, PHAX, DUSP12, GLRB, NLRC3, EIF4EBP1, FN3K, RBM25, RFX4, ESPNL, NECTIN3, FAM43A, RAC1, TMUB1, FARSA, UBE2D2, KDM5C, CNN3, GPR146, GTF2A1, CP, ANKS6, ADAMTS12, PPCS, TM9SF2, GPR22, CDKN1C, RPS17, MTPAP, INSM2, ADNP, UBE2D3, UBE2E1, SERF2, GNL3L, ZNF628, GID8, TBC1D23, SCOC, PCDH7, TBCB, UBE2W, NAA40, RPRM, ORMDL1, AGAP2, HCN2, SFT2D1, ZNF865, IFT81, NES, MAST1, GMFB, PPP4R2, ANKS1B, SNX10, CPEB2, UBQLN1, GANAB, ENTPD4, SS18L1, SYAP1, EMILIN1, RAB11FIP3, KMT5C, CFAP97, UBXN6, SLC25A21, STIM1, PGRMC2, SUMO2, NDUFS3, TMEM222, MYCBP, ASAP1, NOB1, USP7, ARF4, KCNMA1, MTSS1, SLC30A9, OTULIN, KCNN2, ZNF706, SP9, MECP2, ARIH2, PIP4K2C, NUDT15, GLMP, ABRAXAS2, TSEN34, NCKAP5L, NTMT1, SLC35B3, IDNK, CDH18, EXOC6, SEC61B, FKBP2, MTSS2, STX5, FSBP, SLC66A3, PLEKHA3, KCNS2, VPS25, CALU, CWF19L1, CAB39, WBP4, AVL9, DDIT3, MED27, PIGO, CARNMT1, SAYSD1, VBP1, LYSMD4, DNAJC10, FBLN1, ATP5PD, SNPH, NPRL3, YY1, UBE2K, LCORL, ZFAND1, CD44, ITGBL1, SEMA6B, PSMB7, MAPK1IP1L, CSNK1G3, TEPSIN, DMRTA2, TAPBP, MBOAT2, STARD3, TSFM, VPS51, EMID1, RUNDC3A, PTPN12, LYPLA1, CCS, SIRT7, AUH, PPP1R2, PELO, G2E3, CDHR4, SYT4, NFKBIB, MOSPD1, KLHL12, EIF5A, ABCC5, HCFC1, FKRP, NELFE, REEP5, ADAMTS6, MRPL24, BBS5, ZNF800, ZNF574, PCGF3, EVI5, ZEB1, SLC24A5, UBL3, TLK1, PSMD12, GNAS, CHCHD2, MUC13, FANCE, TMEM229B, CNIH1, RPS14, KLHL21, RBFOX1, TMEM33, SLF1, CAMKV, GRIA4, MGAT1, SSR4, CA14, PHF10, RBMS3, CFLAR, CASKIN1, DYTN, CPXM2, CDK5RAP3, TMEM181, SART1, WDR83, THBD, SCAMP1, LENG8, ESR1, NAT8, SLITRK4, NSUN7, SND1, UBXN1, MOSPD2, NDUFB11, TIMM44, RPS15, POGLUT2, JOSD2, METTL8, XRCC2, GPR137B, STAG2, CDK9, IKBKG, NDUFB8, NANOS1, PCIF1, AKT1, PAXX, STK3, CCNC, JMJD8, GRIA3, DQX1, ATG5, SELENOF, MGRN1, WTAP, WBP1, SLC25A14, TIMM29, NIT1, LZTFL1, UBE2S, MAFB, JAZF1, RPL27A, UBE2Q1, TSPAN5, KRAS, MRPS24, RB1CC1, SMDT1, SKP1, OTUD6B, CACUL1, STAU2, RTKN, PDLIM3, IMPDH2, PIGA, CREB5, SEC62, AAAS, HNRNPR, SNAPC2, PLEKHH3, STK26, ATP5MC1, DDX28, GLO1, RPS11, AKAP11, ATP6V1G3, SEMA4C, AR, ELAVL1, B4GALT2, RPS2, FMR1, TSPAN13, STARD9, SVBP, WDR7, NDUFB9, YIPF3, RIOK3, LSS, PLPP6, BHLHE22, NDUFS7, CHCHD4, NEURL4, TMEM250, LRRC66, PECR, NXF1, NUP98, LAMP2, AP3S2, BIN1, EMC2, RBPJ, STRADB, MRPL55, B4GALNT1, MON1B, RWDD1, CCP110, CENPK, PHLPP2, CAVIN4, ARHGEF10L, USP43, TMEM196, LRRCC1, CTDSPL, DNAJB14, BAHCC1, MRPS12, UMAD1, SUCLG1, PEX11B, FAM184A, MARK2, MLLT3, FZD2, NAGPA, SNAP23, SLC35A2, MRPL41, ILF3, MMACHC, ARL15, RAE1, RNF11, LTBP2, MED11, CPSF6, RPRD1A, NHLRC1, CHFR, MOGS, ADIPOR1, AXL, HNRNPH3, DNAJB9, HNRNPUL2, APOA4, CCND1, RBM12, GPM6A, VAPA, TDP2, HSF1, ZNF414, DESI2, KBTBD8, HECA, PSMC4, FUS, NENF, PRKX, CRK, SPCS1, MBNL2, ELAVL3, SREBF1, NR0B1, JTB, SIAH1, RPS3, DYNLT1, RPS28, CABLES1, SMARCA2, RGS11, EAF1, BLOC1S6, ERO1B, PGM2, AKR1A1, WDR13, FAM171A2, HES4, STIM2, ALG5, FAM181B, USPL1, BMI1, NEU1, MRPL28, CTXN1, PCP2, ADAT2, POU3F4, LACTB2, TTPA, MOCS3, DENND10, RWDD4, B3GALT4, RPSA, ZBTB17, GNAZ, TEX264, RAB11B, TSLIG3B, HINT2, ERGIC2, UPF3A, EXOSC5, OSBPL7, RCOR3, TMED4, KIF2A, MARCHF5, UNC119, ATP13A2, RPP14, NFX1, LAPTM4A, PEX10, KCNAB2, PORCN, CD24, PPP2R5A, NWD2, NFIX, CDK2AP2, TRIM28, LARP4B, AP1S1, ERP44, HDGFL3, RNF115, SMIM15, CCDC120, MYDGF, RAB7A, FHIP1B, PPFIA3, PMCH, ATP5MC3, EPDR1, RNASET2, CCDC25, CCDC6, EBP, DDIT4, YAE1, ARMC5, ELAC2, INTS5, ABHD13, QTRT1, BEND6, SLC16A7, KHSRP, PRKAR1A, CCDC142, QKI, FAM110D, CBARP, RNF38, CENPV, APBA3, LYRM4, ST7L, ZFX, RABGEF1, GRIN2C, PMS2, GTF2H1, PDCD10, GOLPH3, MRPL17, FAM76B, LTBP3, ATAT1, TRA2A, PUM2, MAP7, SET, STX16, LYSET, BEND4, NEK1, PIGY, LRRC8B, TUSC1, IGF2, RIOX1, ATF2, ATXN7L1, DUS4L, KMT5B, PPP3CB, MINPP1, MIER3, RELL1, ARB2A, ZNF236, RPL11, DPY19L4, ABHD14A, CCDC59, CAPZA2, RNF170, PDE7A, U2AF1, RAP2A, ARHGEF9, INPP5A, MARS2, ASB14, METRN, AGGF1, SNRPB2, CERT1, CSPG5, TANGO6, REPS1, CFAP144, KLF6, EEFSEC, TLCD1, TMUB2, KLHL2, NFIL3, SLC8A2, PPP1R37, RAB21, PPP6R3, TRAFD1, ELOVL4, RUNX1T1, MAIP1, HSPBP1, KCTD5, TK2, MORF4L1, DEGS1, FIS1, FKBP8, TRIM23, RPLP1, CCNK, MRI1, TMEM254, MSRB3, RRS1, GADD45GIP1, ARID2, SRP9, NCSTN, SMG6, NFKBIE, CHIC1, MEA1, SOCS5, GNL1, SS18, SOX12, SLC25A39, RPS27, RNF7, DYNC2LI1, XRCC5, TMEM65, CEP152, ZFR, POU3F3, RBM42, PANK1
